Paper: PMC4981596
Gene lists read by software from the paper's tables and supplementary files (Rummagene). Names were converted to human gene symbols, whatever the organism studied; row order is not kept.

Column: fnmol-09-00067.nxml--Unnamed_0
Caption: characterized by progressive degeneration in the spinal cord, brain stem, and cerebellum. SCA types **1**  Autosomal dominant hereditary ataxiasATXN1ATXN2ATXN316q22.1SPTBN2CACNA1AATXN7ATXN8IATXN80SATXN10TTBK2PPP2R2BKCNC3PRKCGITPR1SCA16TBP7q22-q32KCND311q12.211q12.3SCA21PDYNSCA25EEF2FGF14AFG3L23p264q34.3–q35.1BEAN1TGM6NOP56
Genes (22): PPP2R2B, NOP56, TWNK, SPTBN2, ITPR1, CACNA1A, ATXN3, AFG3L2, FGF14, TMEM240, PLEKHG4, ATXN10, PDYN, KCNC3, TTBK2, TBP, TGM6, EEF2, PRKCG, ATXN7, PNPT1, ATXN1
